Paper: PMC11320144
Source: Rummagene, which extracts columns of genes from supplementary tables. Genes are given as human symbols even where the study used another organism, and not in the table's order.

Column: main.nxml-Table_2-Gene_Symbol
Genes (44): ATF6, BAX, BIRC2, BRD4, CASP4, CASP6, CD274, CDK9, CTSG, DNMT3A, DNMT3B, DPP9, DRD2, E2F4, EPHA2, FADD, FPR2, GBP5, GJA1, GSDMC, GSTO1, HSP90AA1, IFI16, IFIH1, IL1A, IL6, LRPPRC, LY96, MALT1, MDM2, NAIP, NEDD4, NINJ1, PANX1, PRF1, RBBP7, SUZ12, TLR2, TLR3, TNF, TRAF6, TSLP, VPS28, ZBP1

Column: mmc1.pdf-0-ANXA1
Genes (33): ANXA2, APAF1, APIP, APOE, APOL1, ASIC1, ATF6, ATG3, ATG7, BAK1, BAX, BCL2, BECN1, BHLHE40, BHLHE41, BIRC2, BIRC3, BNIP3, BRCC3, BRD4, BSG, BST2, BTK, CAMP, CAPN1, CARD8, CASP1, CASP3, CASP4, CASP5, CASP6, CASP8, CASP9

Column: mmc1.pdf-2-EZH2
Genes (12): FADD, FGF21, FNDC4, FNDC5, FOXO3, FOXP3, FPR2, GBP1, GBP5, GJA1, GLMN, GPER1

Column: mmc1.pdf-3-GSDMA
Genes (47): GSDMB, GSDMC, GSDMD, GSDME, GSK3B, GSTO1, GZMA, GZMB, H2AB1, H2AC14, H2AC18, H2AC19, H2AC20, H2AC4, H2AC6, H2AC7, H2AC8, H2AJ, H2AX, H2AZ1, H2AZ2, H2BC1, H2BC10, H2BC11, H2BC12, H2BC13, H2BC14, H2BC15, H2BC17, H2BC21, H2BC26, H2BC3, H2BC4, H2BC5, H2BC6, H2BC7, H2BC8, H2BC9, H3-3A, H3-3B, H3C1, H3C10, H3C11, H3C12, H3C13, H3C14, H3C15

Column: mmc1.pdf-4-H4C1
Genes (12): H4C11, H4C12, H4C13, H4C14, H4C15, H4C2, H4C3, H4C4, H4C5, H4C6, H4C8, H4C9

Column: mmc1.pdf-5-MLKL
Genes (23): MPEG1, MRE11, MST1, MYD88, NAIP, NCR1, NEDD4, NEK7, NFE2L2, NFKB1, NINJ1, NLRC4, NLRP1, NLRP13, NLRP3, NLRP6, NLRP7, NLRP9, NLRX1, NOD1, NOD2, NOS1, NOS2
